Gene lists read by software from the paper's tables and supplementary files (Rummagene). Names were converted to human gene symbols, whatever the organism studied; row order is not kept.

Genes (28): HP, ECM1, AZGP1, LAMB1, TPM1, NAPA, IGFALS, C16orf46, VASN, FLOT2, ITIH1, MBL2, FGG, APP, FGB, CFHR4, NDRG4, VDAC2, PLXDC1, ARPC5, CD81, PSMA4, HLA-B, NCAN, FBN1, IL7R, CSF1, DLD
Column: 12014_2019_Article_9225.nxml--Protein_symbol
Caption: by label-free analysis. The protein identification data were shown in Additional file 1: Table S**2**  Differentially expressed proteins between malignant PNs group and benign PNs groupIGFALSPLXDC1ITIH1APPFGBC16orf46AZGP1FGGB4DPQ3A8K0D8ECM1HPNAPAFLOT2TPM1NDRG4ARPC5DLDMBL2PSMA4VDAC2Q59FP5FBN1CSF1CSPG3KIF5B-ALKIGKV2D-28LAMB1CD81VASNCFHR4IL7RHLA-B

Paper: PMC6359787
